Paper: PMC7792019
Source: Rummagene, which extracts columns of genes from supplementary tables. Genes are given as human symbols even where the study used another organism, and not in the table's order.

Column: 12889_2020_Article_10073.nxml--Item
Caption: Table **2**  Descriptive statistics and percent correct for all knowledge questionsK1K2K3K4K5K6K7K8aK9
Genes (6): KRT1, KRT3, KRT4, KRT5, KRT7, KRT9
